Paper: PMC7137398
Gene lists read by software from the paper's tables and supplementary files (Rummagene). Names were converted to human gene symbols, whatever the organism studied; row order is not kept.

Column: NIHMS1545034-supplement-sup_tables.xlsx-Supplementary_Table_2-Unnamed_3
Caption: significantly upregulated genes that are involved in innate immune signaling (Extended Data Fig.2 and **Supplementary Tables 2**)
Genes (20): RPS5 CAPNS1 STK38 EIF3K GABARAP ALDH3A1 NPM1 RPL6 ZC3H7B BATF2 EIF4B RPS14 SNRPB PSMD2 RPS8 NR4A1 TRIM28 MACF1 HARS1 XRCC6
